Paper: PMC12697844
Gene lists read by software from the paper's tables and supplementary files (Rummagene). Names were converted to human gene symbols, whatever the organism studied; row order is not kept.

Column: ADVS-12-e11152-s002.xlsx-Sheet1-Table_S10_Signature_related_gene_sets_used_in_macrophage_cells_analysis
Genes (10): CD86 CXCL10 CXCL11 CXCL9 FCGR1A IL1B IL2RA IRF1 MARCO TNF

Column: ADVS-12-e11152-s002.xlsx-Sheet1-Unnamed_1
Genes (19): CCL17 CCL18 CCL2 CCL23 CCL7 CD209 CLEC7A CSF1R CTSD CXCR4 F13A1 FN1 GAS7 HMOX1 IL27RA LIPA MAF MS4A4A PPARG

Column: ADVS-12-e11152-s002.xlsx-Sheet1-Unnamed_2
Genes (42): ABL1 ABL2 ADAM10 ADAM17 ADAM8 AIF1 APP ASCL2 CCL20 CCL21 CCL3 CCL4 CCL5 CCL7 CCR2 CD99L2 CORO1A CXCL10 CXCL12 CXCL13 DOCK8 FADD ITGA4 ITGB3 JAM2 MADCAM1 NEDD9 OXSR1 PTK2B PYCARD RHOA S100A7 SELENOK SPN STK39 TMEM102 TNFRSF14 TNFSF14 WNK1 WNT5A XCL1 XCL2

Column: ADVS-12-e11152-s002.xlsx-Sheet1-Unnamed_3
Genes (100): ABCC4 ABHD2 ACSL3 ACTN1 ADAMTS1 ADRM1 AKAP12 AKT1 ALDH1A3 ANKH APPBP2 ARID5B AZGP1 B2M B4GALT1 BMPR1B CAMKK2 CCND1 CCND3 CDC14B CDK6 CENPN DBI DHCR24 DNAJB9 ELK4 ELL2 ELOVL5 FADS1 FKBP5 GNAI3 GPD1L GSR GUCY1A1 H1-0 HERC3 HMGCR HMGCS1 HOMER2 HPGD HSD17B14 IDI1 INPP4B INSIG1 IQGAP2 ITGAV KLK2 KLK3 KRT19 KRT8 LIFR LMAN1 MAF MAK MAP7 MERTK MYL12A NCOA4 NDRG1 NGLY1 NKX3-1 PA2G4 PDLIM5 PGM3 PIAS1 PLPP1 PMEPA1 PTK2B PTPN21 RAB4A RPS6KA3 RRP12 SAT1 SCD SEC24D SELENOP SGK1 SLC26A2 SLC38A2 SMS SORD SPCS3 SPDEF SRF SRP19 STEAP4 STK39 TMEM50A TMPRSS2 TNFAIP8 TPD52 TSC22D1 UAP1 UBE2I UBE2J1 VAPA XRCC5 XRCC6 ZBTB10 ZMIZ1
